Source: Rummagene, which extracts columns of genes from supplementary tables. Genes are given as human symbols even where the study used another organism, and not in the table's order.

Genes (26): MATR3, SS18L1, NEFH, NEK1, VAPB, ANG, VCP, TAF15, SETX, CHCHD10, GRN, SOD1, SPAST, PRPH, CHMP2B, ALS2, TARDBP, SIGMAR1, HNRNPA1, SPG11, PFN1, HNRNPA2B1, SQSTM1, FUS, OPTN, TBK1
Column: v1.xml-Table_1-Gene

Paper: PMC4437632
